Paper: PMC5874412
Source: Rummagene, which extracts columns of genes from supplementary tables. Genes are given as human symbols even where the study used another organism, and not in the table's order.

Column: JVI.02211-17_zjv008183476sd1.xlsx-Suppl_Table_1-Unnamed_4
Caption: Supplemental material
Genes (393): AARS1, ABRA, ACACA, ACAN, ACAT2, ACLY, ACOT13, ACTB, ACTBL2, ACTG1, ACTN1, ACVR1B, ADAM19, ADH7, ADSS2, AHNAK, AIM2, ALDH3B1, ALDOA, ALOX15B, ANKRD62, ANXA11, ANXA2, ANXA5, APEX1, ARHGAP31, ARMC1, ARMCX4, ARPC1B, ATF7IP2, ATG4B, ATP5F1A, ATP5F1B, ATXN2L, AVIL, B3GALT6, BCKDK, C1QBP, C1orf216, C3orf38, CACYBP, CAD, CAPG, CAST, CATSPER2, CCDC158, CCT3, CCT5, CCT8, CDK1, CDKL3, CDKN2A, CFAP210, CFL1, CHST10, CLIC1, CLSTN2, CNNM3, CNOT9, CNPY4, COASY, COPRS, COPZ2, CRYBG3, CSE1L, CSTB, CSTF2, CTPS1, CWC15, DAP, DDB1, DDX23, DHX9, DNAH11, DNAJA1, DNAJC9, DPH2, DPY30, DRG2, DTL, DUSP12, DUSP9, EEF1B2, EEF1D, EEF2, EIF1, EIF2D, EIF3D, EIF3I, EIF4A1, EIF4B, EIF4G2, EIF4H, ELOC, EMD, EML4, ENO1, EPHA1, EPHA8, EPS15L1, ERCC6L2, ERO1A, EZR, FAH, FANCM, FASN, FIZ1, FKBP15, FKBP1A, FKBP4, FLG2, FLNA, FLNB, FOLR1, FPGS, FRMD4B, FYCO1, G3BP1, GAMT, GAPDH, GCNT7, GDI2, GGCT, GLRX, GNB2, GOLGA3, GOT1, GPKOW, GPT2, GSTM4, GTPBP2, H4C1, HERC2, HINT1, HLA-DQA1, HNRNPA2B1, HNRNPF, HNRNPH1, HNRNPK, HNRNPL, HNRNPM, HNRNPU, HOOK3, HS1BP3, HSD17B1, HSP90AB1, HSP90B1, HSPA1A, HSPA4, HSPA4L, HSPA5, HSPA9, HSPH1, HYOU1, ILF3, ILK, IPO4, IPO5, IPO7, IQGAP1, ITGA5, ITPRIPL1, KARS1, KCNJ5, KCTD12, KIF13B, KIF23, KMO, KMT2C, KPNB1, KRT8, KYNU, LIG3, LIMS1, LINGO4, LMNA, LONRF2, LRP2, LTK, LUC7L3, LUZP1, LXN, LYST, MAPK4, MAPK8IP2, MAPKAP1, MAPKAPK3, MAT2A, MCM4, MCM6, MDFIC, MGST3, MIF, MTHFSD, MYL6, MYO10, MYO16, MYO5A, NAA38, NAP1L1, NARS1, NBEAL1, NBPF3, NCOA4, NDEL1, NDUFA12, NIPSNAP1, NLRP1, NOS3, NOXO1, NPFFR2, NPM1, NUBP1, NUBP2, NUCLEOLIN, NUDCD1, NUMA1, NYNRIN, OTUD5, OTUD6B, OXTR, P4HB, PA2G4, PALM, PAM, PASK, PATZ1, PCBP1, PCBP2, PCDHB3, PDIA3, PDIA6, PDXK, PFN1, PGD, PGK1, PHGDH, PHPT1, PIPOX, PKD2L1, PKM, PLEKHG2, PLEKHG7, PLS3, PMM2, PNPLA6, POLE, POLR2K, PPIA, PPIB, PPM1F, PRAMEF7, PRDX1, PRDX2, PRDX3, PRDX4, PREP, PRKAR1A, PRKCSH, PRKDC, PSAP, PSMB2, PSMB5, PSMB6, PSMB7, PSMC3, PSMC6, PSMD4, PSMD9, PTBP1, PTMA, PTMS, PTPRA, R3HDML, RAB6A, RABIF, RACK1, RAN, RANBP3, RARS1, RASEF, RASIP1, RESF1, RHPN1, RNASEH2A, RNH1, RO60, RPL10A, RPL13, RPL13A, RPL15, RPL24, RPL9, RPLP1, RPS12, RPS18, RPS2, RPS21, RPS24, RPS25, RPS28, RPS3, RPS6, RPS8, RPS9, RSAD2, S100A13, S100A4, S100A6, SAE1, SANBR, SCUBE3, SERPINB1, SETBP1, SF3A3, SLAIN2, SLC2A9, SLC3A2, SLC6A19, SMC1A, SNAP23, SNRPA1, SNRPD3, SNX6, SORD, SOS2, SPAG7, SPAG9, SPATA1, SPDL1, SPG11, SPTAN1, SPTBN1, SRP14, SRRM1, SSBP1, SSR4, STIM1, SURF4, SYNGR2, TARS1, TBC1D10B, TBC1D9B, TBCB, TBL2, TBR1, TCHH, TCP1, TDP2, THEMIS, THOP1, TKT, TMEM132D, TMEM255A, TMEM98, TPO, TPR, TPT1, TRABD, TRAFD1, TRMT10A, TTC13, TUBB3, TUBB6, TWF1, TXNL1, UAP1, UBA1, UBE2G1, UBE2S, UGDH, UNG, URI1, USP40, UTRN, VCP, VIM, VMA12, WDR49, WDR97, XPOT, YARS1, YIPF6, YWHAE, YWHAZ, ZBTB5, ZDHHC1, ZFYVE9, ZNF143, ZNF646, ZNF843, ZSWIM8, ZW10

Column: JVI.02211-17_zjv008183476sd1.xlsx-Suppl_Table_3-Unnamed_4
Caption: Supplemental material
Genes (995): A1BG, AAMDC, AAR2, AARS1, ABCA6, ABCF3, ACAT2, ACLY, ACOXL, ACP1, ACTB, ACTG1, ACTN1, ACTN4, ACTR3, ACY1, ACYP2, ADAT2, ADH5, ADI1, ADK, ADPRM, ADPRS, ADRM1, ADSS2, AFP, AGPS, AHSG, AIM2, AK2, AKR1A1, AKT1, AKT1S1, ALB, ALDH1A3, ALDH7A1, ALDH9A1, ALDOA, ALDOC, ALKBH4, AMOTL1, ANAPC7, ANKRD40, ANKS1A, ANP32E, ANXA11, ANXA2, ANXA3, ANXA4, ANXA5, ANXA6, ANXA7, AP1B1, AP1M1, AP1S1, AP5Z1, APEH, APEX1, API5, APOA1, APPL1, APRT, ARAF, ARFGAP2, ARFGAP3, ARFIP1, ARFIP2, ARHGAP4, ARHGDIA, ARHGEF1, ARHGEF18, ARHGEF2, ARHGEF7, ARIH1, ARIH2, ARL3, ARPC1A, ARPC1B, ARPC2, ARPP19, ASB9, ASL, ASPSCR1, ASS1, ATF1, ATF7, ATF7IP, ATG3, ATG4B, ATP6V1E1, BABAM2, BAG5, BASP1, BAX, BICD2, BID, BIN1, BLOC1S2, BOLA3, BTF3, BTF3L4, BUB3, BYSL, C19orf33, C3, C3orf38, C8orf33, C9orf78, CADPS, CALD1, CALML3, CALR, CAP1, CAPG, CAPN1, CAPN2, CAPZA2, CAPZB, CARHSP1, CARS1, CASP2, CASP3, CASP7, CAST, CAV1, CBFB, CCDC50, CCND1, CCNDBP1, CCT2, CCT3, CCT5, CCT6A, CCT7, CCT8, CDC37L1, CDC42, CDC42EP4, CDCA2, CDK1, CDK5, CDKN2A, CDKN2AIP, CDKN2C, CDV3, CFB, CFL1, CFL2, CHLSN, CHMP1B, CHMP2A, CHMP5, CHRAC1, CIAO1, CIAO2B, CKAP5, CKS1B, CLIC1, CLIC4, CLIP1, CLNS1A, CLTA, CLUH, CMBL, CNBP, CNDP2, CNN2, CNOT12, CNOT9, COA4, COG1, COL3A1, COMMD3, COPA, COPE, COPRS, COPS3, COPS4, COPS7A, COPZ1, COX5B, CPNE1, CPNE3, CPPED1, CPSF3, CREB1, CRIP2, CRTC2, CSDE1, CSE1L, CSTB, CTH, CTTN, CUL4B, CWC27, CWF19L1, CYREN, DAP, DARS1, DBI, DBN1, DBNL, DBR1, DCPS, DCTN2, DDAH1, DDB1, DENND5B, DENR, DFFA, DHFR, DHX32, DHX36, DIAPH1, DNAAF10, DNAAF5, DNAJA1, DNAJB6, DNAJC13, DNAJC24, DNAJC7, DNAJC8, DNAJC9, DPH1, DPP3, DPYSL2, DR1, DSTN, DTWD1, DUS3L, DUSP12, DUT, DVL2, DYNC1H1, DYNC1I2, E2F4, ECHS1, ECPAS, EDC4, EDF1, EEF1B2, EEF1D, EEF1G, EEF2, EFHD2, EHBP1L1, EHD1, EHMT1, EIF2B5, EIF3A, EIF3B, EIF3C, EIF3D, EIF3E, EIF3F, EIF3I, EIF3J, EIF3K, EIF3M, EIF4A3, EIF4B, EIF4G1, EIF4G2, EIF4H, EIF5A, ELAVL1, ELOC, EMG1, ENO1, ENSA, EP300, EPPK1, EPRS1, EPS15L1, EPS8L2, ERFE, ERH, ERP44, ESD, EWSR1, EXOC6, EXOSC3, EXOSC7, EYA3, F8A1, FADD, FAM107B, FAM120C, FAM32A, FARP1, FARSA, FASN, FASTK, FBXO22, FBXO30, FDPS, FHL2, FHL3, FKBP10, FKBP1A, FKBP4, FKBP5, FLYWCH2, FPGS, FRYL, FSCN1, FTH1, FTL, FTO, FUBP1, G3BP1, G6PD, GALE, GALK1, GAMT, GANAB, GAPDH, GAPVD1, GARIN2, GAS2L1, GBE1, GBF1, GCLC, GCN1, GDA, GDI2, GEMIN4, GET4, GGA1, GKAP1, GLRX, GMPS, GNB1, GNL1, GNPDA1, GOLGA3, GON7, GOPC, GOSR1, GPI, GPN1, GPS1, GRB2, GRHPR, GRIPAP1, GSPT1, GSR, GSS, GSTM3, GSTZ1, GTF2A1, GTF2E1, GTF2F1, GTF3C5, H1-2, H1-4, H4C1, HAT1, HBA1, HCFC1, HDAC10, HDDC2, HDDC3, HDGF, HDLBP, HERC4, HEXIM1, HGH1, HIF1AN, HINT1, HMBS, HNRNPA1, HNRNPA2B1, HNRNPF, HNRNPH1, HNRNPK, HNRNPU, HP1BP3, HPX, HSP90AA1, HSP90AB1, HSP90B1, HSPA13, HSPA14, HSPA4, HSPA5, HSPA8, HSPA9, HSPB1, HSPH1, HTATIP2, HTATSF1, HUWE1, HYPK, IAH1, IDH1, IFI35, IFIT1, IFIT3, IGBP1, IGL, IL18, IMPA2, IMPDH2, INPPL1, INTS3, IPO4, IPO5, IPO7, IQGAP1, IRAK4, IRF2BP2, IRS4, IST1, ITPA, JOSD2, JPT1, KARS1, KCTD10, KCTD3, KCTD5, KDM4A, KDM8, KHSRP, KIF5B, KLHL42, KPNA6, KRT18, KYNU, LAP3, LARP1, LARS1, LASP1, LDHA, LDHB, LGALS1, LIMA1, LIMS1, LMNA, LPP, LRBA, LRRC47, LSM12, LSM14A, LSM3, LSM7, LXN, LYPLA1, LYPLA2, LYPLAL1, LZTFL1, MACF1, MAN2B2, MAP3K10, MAP4, MAP7D3, MAPK1, MAPK14, MAPKAPK3, MAPRE1, MASTL, MAT2B, MCM2, MCM3, MCM5, MCM6, MCM7, MDFIC, MEA1, MED31, MESD, METAP2, METTL2A, METTL2B, MID1IP1, MIEN1, MIF, MINPP1, MKLN1, MOB3B, MOB4, MRI1, MRTFB, MSH2, MSN, MT1A, MT2A, MTA2, MTA3, MTAP, MTHFD1, MTMR1, MTPN, MUC16, MVD, MVP, MYG1, MYH9, MYL6, MYO5A, MYO5B, MYO9B, MZT1, NAA38, NABP2, NAE1, NAGK, NAPA, NASP, NCAPH, NCBP2, NCDN, NCOA3, NDRG1, NDUFAB1, NECAP2, NEDD4L, NEK9, NFATC2IP, NFKB1, NHS, NIBAN2, NIT2, NMD3, NMT1, NNMT, NOL9, NPM1, NR2C2AP, NR3C1, NSFL1C, NSUN2, NT5C1B, NT5DC1, NTAQ1, NTMT1, NUBP1, NUBP2, NUCB2, NUDCD1, NUDCD3, NUDT2, NUDT5, NUMA1, NUP214, OARD1, OGFR, OGT, OLA1, OSBPL3, OTOF, OTULIN, OXSR1, P4HB, PA2G4, PABPC1, PABPN1, PAFAH1B2, PAICS, PAIP1, PAK2, PALM, PALMD, PAPSS1, PARK7, PARVA, PASK, PBK, PCBP1, PCBP2, PCMT1, PCNA, PCNT, PCNX3, PCYT1A, PDCD5, PDCD6IP, PDCL, PDCL3, PDIA4, PDIA6, PDLIM1, PDLIM5, PEA15, PEBP1, PELP1, PEX19, PF4, PFAS, PFDN1, PFDN6, PFKFB2, PFKL, PFN1, PGK1, PGLS, PGM1, PGM2, PGP, PGRMC2, PHACTR4, PHAF1, PHAX, PHF10, PHF5A, PHGDH, PHKB, PIK3C2A, PIK3R6, PIR, PKM, PLEKHF1, PLIN3, PLLP, PLPBP, PMF1, PMM2, PNPO, POLA1, POLD2, POLE3, POLR1D, POLR2A, POLR2E, POLR2K, POLR2M, POLR3D, POTEF, POU2F1, PPCDC, PPCS, PPIA, PPM1H, PPP1CA, PPP1CB, PPP1R11, PPP1R13L, PPP1R14B, PPP1R2, PPP1R7, PPP2R5E, PPP3CA, PPP6C, PPP6R1, PPWD1, PRCC, PRDX1, PRDX4, PRDX5, PRDX6, PRKAR1A, PRKCA, PRKCSH, PRKRIP1, PRMT5, PRPF19, PRPF39, PRSS21, PRTFDC1, PRUNE1, PSAT1, PSMA3, PSMA4, PSMA5, PSMB3, PSMB4, PSMC3, PSMC5, PSMD11, PSMD13, PSMD14, PSMD4, PSMD6, PSMD8, PSME1, PSME2, PSME3, PSME3IP1, PSMG1, PSMG3, PSPH, PTAR1, PTBP1, PTGES3, PTK2, PTMA, PTMS, PTP4A2, PTPN12, PTRHD1, PTTG1, PUS1, PUS7, PYGO2, PYM1, QNG1, QTRT1, RABAC1, RABEP1, RABEP2, RABEPK, RABGGTB, RABIF, RACK1, RAD23B, RAI1, RAN, RANBP1, RANBP3, RANBP9, RAP1GDS1, RARS1, RAVER2, RBBP4, RBBP7, RBBP9, RBM12, RBM3, RBM8A, RBX1, RCN2, RENBP, REPIN1, RER1, RETREG3, RFC3, RGS10, RIC8A, RIPOR1, RMI2, RMND5A, RNASEH2B, RNF113A, RNF114, RNF115, RNF181, RNF187, RNF40, RNF5, RNF7, RNH1, RNPEP, ROCK2, RPA1, RPAP1, RPL12, RPL13A, RPL14, RPL15, RPL18, RPL24, RPL4, RPL7, RPL7A, RPLP1, RPRD1B, RPS15A, RPS18, RPS2, RPS20, RPS21, RPS24, RPS28, RPS3, RPS5, RPS6, RPS8, RPUSD2, RRM2B, RUVBL2, S100A11, S100A4, S100A6, SAE1, SAFB, SARNP, SART3, SBDS, SCFD1, SCN2A, SCRN3, SDCBP, SDSL, SEC13, SEC23A, SEC23B, SELENBP1, SERPINB1, SET, SF1, SF3A2, SF3A3, SF3B1, SF3B2, SH3GL1, SHCBP1, SHFL, SHTN1, SIK3, SIRT1, SKIC3, SKIC8, SLC22A13, SLC35E1, SLC3A2, SLC5A1, SLTM, SMAD2, SMC4, SMCHD1, SMG9, SMN1, SMU1, SNAP23, SNAP29, SNAPIN, SND1, SNRPD2, SNRPD3, SNRPF, SNTB2, SNU13, SNX12, SNX17, SNX2, SNX3, SNX5, SOD1, SORD, SPAG7, SPAG9, SPART, SPG21, SPR, SPTAN1, SRA1, SRI, SRM, SRP14, SRPRA, SRRM2, SRSF12, SRSF2, SRSF5, SRSF6, SSB, SSBP1, SSH1, STAMBP, STARD7, STAT3, STIP1, STK26, STMN1, STRN3, STX7, SUB1, SUGT1, SUMO1, SUMO2, SUMO3, SUPT16H, SUPT4H1, SUPT5H, SWAP70, SYNGR2, TACC2, TAGLN2, TAOK1, TARS1, TARS3, TAX1BP3, TBC1D10B, TBCA, TBCC, TBCE, TCP1, TDP2, TEK, TERF2IP, TES, TF, TFG, THOC1, THOP1, TJAP1, TK1, TKT, TLK1, TLK2, TMOD3, TMSB10, TMSB4X, TNFAIP1, TNFAIP8, TOLLIP, TOP2A, TP53BP1, TPD52L2, TPI1, TPM1, TPM3, TPM4, TPR, TPT1, TRA2A, TRAFD1, TRAP1, TRIM2, TRIM28, TRIP13, TRMT1, TRMT11, TRMT13, TRMT6, TRPV2, TSEN15, TSG101, TTI1, TTLL12, TWF1, TWF2, TXN, TXN2, TXNDC15, TXNL1, TXNRD1, TYMS, UBA1, UBA2, UBA3, UBA6, UBAC1, UBE2G1, UBE2Q1, UBE2R2, UBE2S, UBE2V1, UBE2V2, UBFD1, UBL5, UBL7, UBQLN1, UBQLN4, UBR2, UBR4, UBXN1, UBXN7, UCK1, UCK2, UFD1, UGP2, UNC45A, UNG, UPP1, UROD, USO1, USP11, USP15, USP5, VARS1, VASP, VCL, VCP, VIM, VPS37A, VPS4B, VTA1, WDR70, XPO1, XPOT, XRCC5, XRCC6, YAP1, YARS1, YBX1, YIF1B, YWHAB, YWHAE, YWHAG, YWHAQ, YWHAZ, ZFAND1, ZFAND6, ZFR, ZMAT2, ZMYM3, ZNF326, ZNF516, ZNF622, ZNHIT2, ZNHIT6, ZPR1, ZRANB2, ZYX

Column: JVI.02211-17_zjv008183476sd1.xlsx-Suppl_Table_4-Unnamed_4
Caption: Supplemental material
Genes (1164): A1BG, AAMDC, AARS1, ABCA5, ABCF1, ABRAXAS2, ACACA, ACAT2, ACLY, ACOT13, ACOXL, ACP1, ACTA1, ACTB, ACTBL2, ACTG1, ACTN1, ACTN4, ACTR1A, ACTR3, ACTR8, ADA, ADAT2, ADH5, ADI1, ADPRM, ADRM1, ADSS2, AHNAK, AHSG, AIM2, AK2, AKR1A1, AKT1, AKT1S1, ALB, ALDH3B1, ALDH7A1, ALDOA, ALDOC, ALKBH1, ANKRD40, ANKS1A, ANP32E, ANXA1, ANXA11, ANXA2, ANXA4, ANXA5, ANXA6, ANXA7, AP1B1, AP1M1, AP1S1, AP2B1, AP3D1, AP5Z1, APEH, APEX1, API5, APPL1, ARAF, ARB2A, ARFGAP2, ARFGEF1, ARHGDIA, ARHGEF18, ARHGEF2, ARHGEF40, ARID1B, ARIH1, ARIH2, ARL14EP, ARL3, ARL6IP5, ARMC1, ARPC1A, ARPC1B, ARPC2, ARPP19, ASB2, ASB9, ASCC1, ASRGL1, ASS1, ATF1, ATF7IP, ATG3, ATG4B, ATG7, ATP5F1A, ATP5F1B, ATP6V1A, ATP6V1C1, ATP6V1E1, ATXN2, ATXN2L, BABAM1, BABAM2, BAG5, BAIAP2, BASP1, BAX, BBS7, BEST3, BID, BIN1, BLMH, BRD10, BTF3, BTF3L4, BUB3, BYSL, BZW1, C12orf57, C19orf33, C1orf50, C1orf52, C2orf76, C3, C3orf38, C8orf33, C9orf78, CACYBP, CAD, CADPS, CALD1, CALML3, CALR, CAND1, CAPG, CAPN1, CAPN2, CAPN7, CAPZB, CARHSP1, CARM1, CARMIL1, CARS1, CASP2, CASP3, CAST, CAV1, CAVIN1, CBFB, CBR1, CBX3, CCDC27, CCDC38, CCDC50, CCNB1, CCND1, CCT2, CCT3, CCT5, CCT7, CCT8, CDC27, CDC37, CDC37L1, CDC42, CDC42EP4, CDCA2, CDH4, CDK1, CDK2, CDK5, CDKN2A, CDV3, CEP164, CFAP184, CFAP20, CFAP57, CFB, CFL1, CHAMP1, CHCHD5, CHDH, CHLSN, CHMP1A, CHMP1B, CHMP2A, CHMP5, CIAO2B, CIAPIN1, CIZ1, CKAP4, CKAP5, CKS1B, CLIC1, CLIC3, CLIC4, CLINT1, CLIP1, CLSTN2, CLTA, CLUH, CMAS, CMBL, CMSS1, CNBP, CNDP2, CNOT12, CNOT9, COASY, COMMD3, COPA, COPE, COPRS, COPS4, COPS5, COPS7A, COPZ1, COX5B, CPA5, CPNE1, CPNE3, CPSF3, CREB1, CRIP2, CRK, CRYAB, CSAD, CSE1L, CSK, CSTB, CTBP2, CTH, CTPS1, CTTN, CTTNBP2NL, CUL4A, CUL4B, CUTA, CWC27, CWF19L1, CYB5R4, CYCS, CYP51A1, CYREN, DAP, DBI, DBN1, DBNL, DBR1, DCXR, DDAH1, DDB1, DDX11, DDX52, DENR, DESI1, DFFA, DHFR, DHX30, DHX32, DHX9, DIAPH1, DIP2B, DNAAF10, DNAJA1, DNAJB6, DNAJC13, DNAJC2, DNAJC24, DNAJC8, DNAJC9, DOHH, DPH2, DPYS, DPYSL2, DSP, DSTN, DTL, DUSP12, DUSP19, DUT, DVL2, DYNC1H1, DYNLT3, EBNA1BP2, ECH1, ECHDC3, ECHS1, EDC4, EEF1B2, EEF1D, EEF1E1, EEF2, EEF2KMT, EHBP1L1, EHD1, EIF2A, EIF2AK2, EIF2B1, EIF2B3, EIF2B4, EIF3B, EIF3C, EIF3D, EIF3E, EIF3F, EIF3I, EIF4A1, EIF4B, EIF4G1, EIF4G2, EIF4H, EIF5A, EIPR1, ELFN2, ELOB, ELOC, EMD, EML2, EML3, EML4, ENGASE, ENO1, ENOSF1, EP300, EPPK1, EPRS1, EPS15L1, ERCC1, ERFE, ERH, ERP44, ERVFRD-1, ESD, ESYT2, EWSR1, EXOSC7, EYA3, FADD, FAH, FAM107B, FAM120C, FAM32A, FARSA, FASN, FASTK, FBXO22, FBXO30, FBXW9, FDFT1, FDPS, FEN1, FHDC1, FHL2, FIZ1, FKBP10, FKBP15, FKBP1A, FKBP4, FKBP5, FLII, FLNA, FLRT1, FLYWCH2, FMR1, FOLR1, FOXI3, FPGS, FRG1, FRYL, FSCN1, FTH1, FTL, FTO, FUBP1, FUS, FXN, G3BP1, G6PD, GALE, GALK1, GAMT, GAPDH, GAS2L1, GBE1, GBF1, GCLC, GCN1, GDI2, GEMIN4, GEMIN7, GGA1, GGCT, GLRX, GMPS, GNB1, GNB2, GNL1, GOLGA3, GOLM2, GON7, GOT1, GPCPD1, GPER1, GPI, GPKOW, GPR151, GPS1, GRB2, GSPT1, GSR, GSTZ1, GTF2E2, GTF3A, H1-10, H1-2, H1-4, H4C1, HAT1, HBA1, HCFC1, HDAC4, HDDC2, HDDC3, HDGF, HELZ, HERC4, HEXIM1, HGH1, HIKESHI, HINT1, HIPK3, HNRNPA0, HNRNPA1, HNRNPA2B1, HNRNPA3, HNRNPF, HNRNPH1, HNRNPH2, HNRNPK, HNRNPL, HNRNPM, HNRNPU, HOOK3, HP1BP3, HPX, HS1BP3, HSF1, HSP90AA1, HSP90AB1, HSP90B1, HSPA14, HSPA4, HSPA4L, HSPA5, HSPA8, HSPA9, HSPB1, HSPH1, HTATSF1, HUWE1, HYOU1, IARS1, ICAM1, IDH1, IFI35, IFIT3, IFITM3, IGBP1, IGL, IL18, IL3, ILF2, ILF3, ILK, ILKAP, IMPA2, IMPDH2, INPPL1, INTS11, INTS3, IPO4, IPO5, IPO7, IQGAP1, IRAK4, IRF1, IRF2BP2, IST1, ITPA, JPT1, KARS1, KASH5, KAT2A, KCNIP3, KCTD2, KIF21A, KIF5B, KIRREL1, KLC1, KLC4, KPNA6, KPNB1, KRT1, KRT18, KRT8, KRT9, KYNU, L1CAM, LAMTOR4, LAMTOR5, LAP3, LARS1, LASP1, LDHA, LDHB, LGALS1, LGALS3, LIMA1, LIMS1, LMNA, LONRF2, LPP, LRBA, LRRC28, LRRC47, LSM14A, LSM3, LSM7, LTA4H, LTB, LUC7L3, LXN, LZTFL1, MACF1, MAD1L1, MAEA, MAGOH, MAP2K3, MAP4K3, MAPK14, MAPK1IP1L, MAPKAP1, MAPKAPK3, MAPRE1, MAST3, MASTL, MAT2A, MAT2B, MCF2L2, MCM2, MCM5, MCM6, MCM7, MCTS1, ME1, MED15, MEIS1, MESD, METTL13, METTL26, MICAL3, MID1IP1, MIF, MINPP1, MLKL, MLLT1, MLST8, MOB3B, MOB4, MOGS, MORN2, MPRIP, MRPS23, MRTFB, MSH2, MSN, MT1X, MT2A, MTA2, MTA3, MTAP, MTHFD1, MTMR1, MTMR9, MTPN, MUC16, MVD, MVP, MYG1, MYH9, MYL6, MYO10, MYO1C, MYO5A, MYO9B, MYPN, NAA38, NABP2, NADK, NAE1, NAIF1, NAMPT, NAP1L1, NAPA, NARS1, NASP, NCAPH, NCAPH2, NCDN, NDRG1, NDRG4, NDUFA12, NDUFAB1, NECAP1, NECAP2, NEDD4, NFATC2IP, NHP2, NMD3, NMT1, NNMT, NOL6, NONO, NPM1, NR3C1, NR3C2, NR6A1, NSDHL, NSFL1C, NSUN2, NT5C1B, NT5C2, NTAQ1, NTMT1, NUBP1, NUBP2, NUCB2, NUCKS1, NUCLEOLIN, NUDCD1, NUDCD3, NUDT2, NUDT5, NUF2, NUMA1, NUP133, NUP160, NUP188, NUTF2, OAS3, OGFR, OLA1, OR2AG1, OR2B11, OR2B6, OSBPL9, OTUD6B, OXSM, P4HB, PA2G4, PAAF1, PABPC1, PAFAH1B2, PAICS, PAIP1, PALM, PALMD, PAPSS1, PARK7, PARVA, PARVB, PASK, PAXX, PBK, PCBP1, PCBP2, PCMT1, PCNT, PCYT1A, PCYT2, PDCD6IP, PDCL, PDCL3, PDE8A, PDIA3, PDIA4, PDIA6, PDLIM5, PDRG1, PEA15, PEBP1, PEPD, PF4, PFAS, PFDN1, PFDN6, PFKFB2, PFN1, PGD, PGK1, PGLS, PGM1, PGM3, PGP, PHACTR4, PHAF1, PHAX, PHF10, PHGDH, PHPT1, PI4K2A, PIAS1, PIK3R6, PIN4, PIR, PITX1, PKD1L1, PKM, PLA2G4A, PLEC, PLEKHF1, PLIN3, PLS3, PLSCR1, PMM2, PMVK, PNPO, POGLUT3, POLA1, POLD2, POLE3, POLR1D, POLR2A, POLR2E, POLR2I, POLR2K, POLR2M, POLR3C, POLR3D, POLR3E, POU2F2, PPAT, PPCDC, PPCS, PPIA, PPIP5K2, PPL, PPM1F, PPME1, PPP1R13L, PPP1R2, PPP1R7, PPP2CB, PPP2R2A, PPP2R5E, PPP6C, PPP6R1, PPWD1, PRCC, PRDX1, PRDX2, PRDX3, PRDX4, PRDX5, PREP, PREPL, PRKAG1, PRKAR1A, PRKAR2A, PRKCSH, PRKN, PRKRIP1, PRKX, PRMT1, PRPF19, PRPF39, PRSS21, PRSS57, PRUNE1, PSAP, PSAT1, PSMA3, PSMA5, PSMB2, PSMB3, PSMB4, PSMB5, PSMB6, PSMB7, PSMC3, PSMC4, PSMC5, PSMC6, PSMD10, PSMD11, PSMD13, PSMD4, PSMD6, PSMD8, PSME1, PSME2, PSME3, PSME3IP1, PSMG3, PSPH, PSRC1, PTBP1, PTGES3, PTK2, PTMA, PTMS, PTP4A2, PTPN12, PTPN23, PTPRB, PUDP, PUS7, PYM1, QNG1, RAB12, RAB34, RABAC1, RABGGTB, RABIF, RACGAP1, RACK1, RAD23B, RAI1, RAN, RANBP1, RANBP3, RANBP9, RANGAP1, RAP1GDS1, RARS1, RBBP9, RBM12, RBM3, RBM38, RBM8A, RBMS2, RBX1, RCN2, RELL2, REPIN1, RER1, RERGL, REXO2, RFC3, RFC5, RGS10, RGS12, RHOG, RIC8A, RIMS1, RIPK1, RMND5A, RNASEH2A, RNASEH2C, RNF113A, RNF114, RNF13, RNF175, RNF40, RNF7, RNH1, RNPEP, RO60, ROCK2, RORC, RPA1, RPA3, RPAP1, RPL12, RPL13, RPL13A, RPL14, RPL15, RPL18, RPL24, RPL28, RPL32, RPL4, RPL7, RPL7A, RPL9, RPLP1, RPRD1B, RPS12, RPS18, RPS2, RPS20, RPS21, RPS24, RPS25, RPS28, RPS3, RPS3A, RPS5, RPS6, RPS8, RPS9, RPUSD1, RPUSD2, RSL1D1, RTN3, RTN4, RUVBL2, RXYLT1, S100A10, S100A13, S100A4, S100A6, SAE1, SARNP, SCLY, SCN2A, SCRN2, SCRN3, SDCBP, SDSL, SEC23A, SEC24C, SEC31A, SECISBP2, SERBP1, SERPINB1, SERPINB5, SERPINB6, SESTD1, SET, SF1, SF3A2, SF3A3, SF3B2, SH3D19, SH3GL1, SHTN1, SKIC3, SKIC8, SLAIN2, SLC3A2, SMC4, SNAP23, SNAP29, SNCG, SND1, SNRNP70, SNRPA1, SNRPD2, SNRPD3, SNRPF, SNU13, SNX17, SNX2, SNX24, SNX3, SNX6, SOD1, SON, SORD, SOX6, SP100, SPAG7, SPAG9, SPART, SPDL1, SPR, SPTAN1, SPTBN1, SQSTM1, SRI, SRM, SRP14, SRRM1, SRSF2, SRSF6, SSB, SSBP1, STARD7, STAU2, STIP1, STK26, STK32B, STK4, STMN1, STRN3, STUM, SUMF2, SUMO1, SUMO2, SUMO3, SUPT5H, SURF4, SWAP70, SYN2, SYNGR2, SYTL2, TACC2, TAF15, TAF6, TAGLN2, TAOK1, TARBP1, TARDBP, TARS1, TBC1D10B, TBCA, TBCB, TBCC, TCEA1, TCERG1L, TCP1, TDP2, TEC, TELO2, TES, TF, TFG, THAP11, THOC1, THOP1, TIA1, TIAL1, TJAP1, TKT, TLK1, TLN1, TMC3, TMED1, TMEM150B, TMEM167A, TMEM170A, TMEM263, TMOD3, TMSB10, TMSB4X, TNFAIP1, TNFAIP3, TNPO3, TNS3, TOLLIP, TOM1, TOP2A, TOPAZ1, TP53BP1, TPD52L2, TPI1, TPM3, TPM4, TPR, TPT1, TRAF2, TRIM29, TRIM47, TRIP13, TRIP6, TRMT6, TSG101, TSPAN18, TTI1, TTLL12, TTLL3, TUBB, TUBB6, TUFM, TWF1, TWF2, TXN, TXN2, TXNDC11, TXNL1, TXNRD1, TYK2, TYMS, UAP1, UBA1, UBA2, UBA3, UBAC1, UBAP2L, UBE2C, UBE2G1, UBE2Q1, UBE2R2, UBE2S, UBE4B, UBFD1, UBL5, UBL7, UBQLN1, UBR4, UBXN1, UBXN7, UCK1, UCK2, UEVLD, UFD1, UNG, UPP2, URI1, UROD, USO1, USP11, USP47, USP5, VARS1, VCL, VCP, VGLL4, VIM, VN1R3, VPS37A, VPS4B, VTA1, WASL, WBP2, WDR3, WDR4, WDR6, WDR62, WDR70, WIPI2, XPO1, XPOT, XRCC3, XRCC5, XRCC6, XRN1, XTBD1, YAP1, YARS1, YBX1, YIPF5, YIPF6, YJU2, YTHDF2, YWHAB, YWHAE, YWHAG, YWHAQ, YWHAZ, YY1AP1, ZAN, ZBED1, ZC3H14, ZC3HAV1, ZFAND1, ZFAND6, ZFR, ZNF143, ZNF300, ZNF326, ZNF397, ZNF462, ZNF516, ZNF574, ZNF638, ZNF687, ZNF696, ZNF778, ZNHIT2, ZNHIT6, ZPR1, ZRANB2, ZW10, ZYX

Column: JVI.02211-17_zjv008183476sd1.xlsx-Suppl_Table_5-Unnamed_2
Caption: Supplemental material
Genes (67): ACLY, ACTA1, ALDOA, ANXA5, AP1S1, ATXN2, BEST3, CAPG, CDC27, CHMP5, CNOT12, COASY, ECH1, ECHS1, EHBP1L1, EIF3C, EIF3F, EIF4H, ENO1, ERCC6L2, FARSA, FSCN1, GANAB, GBF1, GCNT7, GSPT1, GSR, HCFC1, HNRNPM, HSP90AB1, HSPA8, HSPB1, KIF5B, LASP1, MAGED2, MSL2, MUC16, NR6A1, NT5C1B, NUCB2, PCNT, PDCD6IP, PEBP1, PFAS, PHACTR4, PNPLA6, PPIA, PPP6R1, PRKCSH, PSMD8, PTBP1, R3HDML, RIC8A, RNH1, ROCK2, RYR1, SPAG9, SRSF12, TACC2, TCHH, TPO, TRMT10A, TUBA1B, UBA3, USO1, WDR49, YJU2

Column: JVI.02211-17_zjv008183476sd1.xlsx-Suppl_Table_6-Unnamed_2
Caption: Supplemental material
Genes (73): ACTB, ACTG1, ANXA6, BASP1, BLOC1S2, C2orf76, CACYBP, CAPN1, CAST, CFL1, CIZ1, CNBP, COPE, CSE1L, DAZAP1, DCPS, DDX19B, DIAPH1, DNAJB6, EEF2, ERVFRD-1, GAS2L1, GMFB, GRB2, HDGF, HNRNPH1, HNRNPU, HSPA4L, HSPA8, IL18, IQGAP1, LARS1, MAP4, MCTS1, MORN2, MTPN, NDRG4, NEDD4, NSDHL, NXN, OR2B11, PA2G4, PKM, POLR2E, PRKN, PSMB3, PTBP1, RAN, RANGAP1, RBBP4, RERE, RFC5, RIPK1, RPLP1, RPS21, RPS5, S100A6, SCAI, SERPINB5, SSB, STAU2, TPM3, TRIP6, TTI1, TTLL3, TUBA1B, TXNDC11, UBE2C, XPOT, YARS1, YWHAQ, YY1AP1, ZNF516

Column: JVI.02211-17_zjv008183476sd1.xlsx-Suppl_Table_7-Unnamed_2
Caption: Supplemental material
Genes (142): ACAT2, ACLY, ACTG1, ACTR1B, AIM2, ALDOA, ANXA2, AP1M1, ARHGAP4, ARHGEF2, ARHGEF7, ARPP19, ASB2, BABAM2, BAIAP2, BZW1, C9orf78, CALD1, CALML3, CAST, CCDC50, CDC42, CDCA2, CDK1, CEP164, CHMP1A, CHST10, CMIP, CNBP, CNNM4, CRIP2, DBI, DDB1, DPH2, EEF1A1, EEF1E1, EEF2, EIF4G1, ENO1, FADD, FAM32A, FANCM, FCHSD2, FLYWCH2, GAPDH, GPI, GSTM4, GSTZ1, GTF2E1, H1-10, HBA1, HDAC4, HELZ, HNRNPL, HSPA1L, HSPA8, HSPB1, JPT1, KCNJ5, KIF23, KIF5B, KIRREL1, KMT2C, KPNA6, LIMA1, LRRC47, MAGED4B, MAPK14, MARCHF9, MATR3, MEA1, METTL2A, MICAL3, MOGS, NAIF1, NEDD4, NR3C2, OSBPL3, PA2G4, PCNA, PGAM1, PIAS1, PIK3R6, PKM, PLEKHA7, PLEKHG7, PLIN3, PLLP, PNP, POLR3E, PPIA, PPM1F, PPP1R13L, PRCC, PRDX5, PSMB3, PSME3, PSPH, PTAR1, PTBP1, PTPRA, PTPRB, RASEF, RBMXL2, RER1, RNF175, RORC, RPL11, RPL18, RPL24, RPS12, RPS6, S100A4, S100A6, SDCBP, SH3D19, SLIT1, SNRPF, SOD1, STIM1, STIP1, STK26, STK32B, STMN1, SUMO1, TBL1X, TMSB10, TNFAIP1, TPD52L2, TSG101, TTC13, TUBB6, VCP, VPS4B, WDR62, YWHAB, YWHAZ, ZFR, ZFYVE16, ZNF638, ZNF696, ZNF778

Column: JVI.02211-17_zjv008183476sd1.xlsx-Suppl_Table_9-Unnamed_2
Caption: Supplemental material
Genes (23): ACTB, BAG1, EFHD2, FKBP9, FLNA, GAA, HNRNPK, HNRNPM, HSPA5, HSPB1, KLC3, MAP1B, NCOR1, NIBAN1, NPM1, P2RX7, PFAS, PHGDH, PKN3, POLR2B, PTGR1, RCOR1, SART3

Column: JVI.02211-17_zjv008183476sd1.xlsx-Suppl_Table_11-Unnamed_2
Caption: Supplemental material
Genes (21): CDCP1, COL3A1, DDAH2, EFHD2, HNRNPU, MIF, NFASC, NMI, PCGF6, PEBP1, PPIA, PRDX1, SART3, SDR16C5, SPEG, SSRP1, STMN1, TFPI, TNNI2, TRIM28, UBL5

Column: JVI.02211-17_zjv008183476sd1.xlsx-Suppl_Table_12-Unnamed_1
Caption: Supplemental material
Genes (6): CREB1, HNRNPD, PABPC1, PCBP2, TBP, TICAM1
